Paper: PMC11585898
Gene lists read by software from the paper's tables and supplementary files (Rummagene). Names were converted to human gene symbols, whatever the organism studied; row order is not kept.

Column: mmc13.docx-0-Table_S4_the_abarrant_expression_of_histone_acetyltransferases_and_histone_deacetylases_after_TGF-β1_treatment
Genes (32): HDAC7, CREBBP, HDAC8, HDAC11, HAT1, NCOA3, EP300, TAF1, KAT7, HDAC10, HDAC3, KAT2A, SIRT3, KAT6A, SIRT2, SIRT1, HDAC9, KAT5, SIRT7, HDAC1, NCOA2, SIRT4, SIRT5, HDAC6, HDAC4, NCOA1, SIRT6, GTF3C1, KAT6B, HDAC5, HDAC2, KAT2B

Column: mmc13.docx-0-Table_S4_the_abarrant_expression_of_histone_acetyltransferases_and_histone_deacetylases_after_TGF-β1_treatment_1
Genes (10): KAT2B, KAT6A, GTF3C1, EP300, KAT6B, NCOA3, KAT7, NCOA2, TAF1, HAT1

Column: mmc15.xlsx-upregulated_genes_after_TGF-β1-gene_symbol
Genes (1772): GPRC5C, MYH16, LFNG, PSMD2, CMTM3, R3HDML, EPB41L2, PCED1A, EVA1A, CYTH4, BDH2, LRRK1, NAB1, ENTPD1, IL22RA1, SERPINB7, FSTL3, LPAR5, CDON, SH2D5, NPTXR, MLC1, SPR, KANK4, MTAP, SLC6A7, SAMD9, MXI1, ACSL4, TSPAN5, BIRC7, PPP3CA, C3orf80, TUBA1A, RASSF4, AP3S2, CTNNBIP1, DNAH5, UACA, KDM3A, LAG3, ZNF706, CFAP126, SLAMF9, CDA, KRT33B, IL33, TMEM164, SEMA4C, COL17A1, NPHP1, ASNSD1, ZNF485, SERINC5, RSU1, TMED8, KCNE5, SLC22A3, KCNH4, FAM216A, KLHL30, MAP1B, CALHM3, KLF3, HERPUD2, ARAP3, GLIPR2, TFDP2, CREB3L1, NECTIN1, COL8A1, OASL, PLCXD2, AFAP1L2, DSE, IFI27L2, RIMS2, NES, BOK, RAB11FIP5, AMIGO2, CAMKK1, SPATA4, PRRX2, KCNH1, SPOCK1, ERVV-2, PLAUR, MDFI, MATN3, PRSS8, EPS8L1, MESP2, MYO7B, PRKAA2, DOCK10, CSRNP1, TFEB, ITGA1, NTRK3, MOV10L1, RALA, DBN1, PAK6, PLK3, TMEM92, GPR132, LRRC75B, CASP4, BCL2L11, TSPAN12, VAMP4, NNMT, ASIC1, FJX1, ZYX, ACTC1, RAET1L, ACVR1, STK32C, ABHD5, RFC4, TMEM158, DNAJC12, TMSB4X, FOXO4, SIX2, RGL2, CPE, STYX, XDH, MAML3, PCGF6, STN1, TMEM132A, THY1, FGF12, COL5A1, TGFB1, TSPAN9, AKNA, GAS1, FAM161A, VSIG8, IGFBP3, SPRED1, SNCG, ZNF22, SLCO1B3, RB1CC1, FHL3, USP35, RASAL2, ARHGAP1, SH3BP2, TRPM2, C5orf46, HORMAD1, SPRY2, CROCC, ARID5A, RAP1GAP2, OSBPL9, HDGFL3, TNK2, CDH13, FNDC10, CFAP68, ACKR3, GDPD1, GDF11, IHH, DUSP10, SNAI2, KIF3C, THAP2, MAP7D1, TOR1B, FAM133A, ZNF665, TP53I11, DMBX1, REXO2, ADAMTS10, AGPS, HK1, COL13A1, ANKRD1, C5AR2, SLC39A14, ZNF280A, KCNH3, STYK1, SNX30, IER5, RIN3, PGM2L1, ING4, TBC1D2, CD2AP, LARP6, LRIG3, FOXL1, DIXDC1, PIK3AP1, DACT3, BCL3, ZNF358, SLC29A1, BMP6, SIRT6, GDE1, FAM25C, DST, AMFR, CDCP1, SLFN5, TIPE3, ZNF738, TMTC4, RHBDD1, CPPED1, MEIOB, EVI2B, CHST14, RAB30, HTR1D, HSPB1, REPS2, RERE, VDR, B3GNT5, NTAQ1, GPANK1, DPYD, ADAMTS2, LEPROTL1, IFTAP, TCF12, SNX10, P4HA2, SOCS2, COL16A1, THSD4, HMGB1, R3HDM4, FAM229A, CORO7, ERO1A, ACOX3, LRRC15, RHEBL1, CCN1, LMCD1, CD274, ACTBL2, RASEF, NOD1, PALM2AKAP2, KIAA1549L, B4GALNT4, NTN4, IER5L, AGTRAP, STK10, SDCBP2, NAV2, SPOCD1, TOM1, FAM227A, RBMS3, RASD2, TOMM34, DOCK11, SOWAHC, ELL2, PPP1R3B, LRTOMT, BSN, MDGA1, SLC44A1, CARD6, SPINK6, LCP1, LGI4, KIAA1755, MARCKS, KATNAL1, ARK2C, SRPX2, ZFAND2B, DCAF4, NUDT6, KDM6B, SOX9, TMTC2, CLEC2B, GALNT10, MEX3B, RPS6KA4, DRGX, ZNF860, YPEL5, NOTCH2, MAPK13, SLC6A17, LSAMP, OLFM2, CD300C, ADAMTS15, TPBG, STAB2, SOX4, KLF10, NFATC2, LRP1, KRT15, NOVA2, ODC1, ERFE, FAM13C, PRSS12, EFHD1, CTSS, TNC, UBE2G1, PHLDB1, DYSF, RPS6KA2, DUSP6, CLIC3, CXXC4, RGS2, MFGE8, DNAAF2, POLE4, TEP1, RND3, CSRP2, GAL, CENPW, AP1S1, CLU, FBXL4, ISG20, PLEKHO1, NIPAL3, KCTD11, CAMK2N2, FGF1, F8A1, XIAP, GPRC5B, PEX26, PCTP, DAAM1, ECM1, EEF2KMT, SPIRE1, LHFPL6, TNFAIP6, ECM2, TMEM237, CD44, TMEM44, ZNF385A, SPIN2B, PFKFB3, HPDL, DOCK7, STX1A, ARHGEF28, SPATA25, GDPD3, BMAL1, SH3BP5L, SATB2, SPRY4, CGB8, GLDC, ELK3, VASN, ZNF23, SYT11, PCOLCE2, RTTN, CALHM2, PODXL, SLC30A3, HOMER1, AP3S1, TNFRSF21, SLC5A5, PLSCR4, RPGR, ABRACL, CLSTN2, ZNF821, DNMBP, CALB2, SH3KBP1, KTN1, TSPAN11, MFHAS1, SKIL, HOMER2, COL5A3, NUMBL, MAP3K2, FBXO17, CAPN2, KPNA7, POLR1H, BOC, PRDM1, ABL1, CNTNAP3, GLB1L, NREP, ZNF503, RTN2, OLFML2A, SLC35F2, TIMP2, FOSB, ASB13, ADORA1, SNAP23, GSTO2, ZC3H8, IGFBP6, KRT81, PGRMC2, KRT34, KIFC3, HERC5, DOCK9, SMAGP, RTL3, DMRT1, P2RY2, JOSD2, TGFBR1, DVL1, COL20A1, PPP2R2C, CA13, DEPP1, STARD10, KIF9, YPEL2, ADAM19, DDR2, ANKLE2, CDKN1A, CAV1, AFAP1L1, BLMH, RUFY3, USP46, SNAI1, TREH, SRD5A1, RBM7, SEC14L2, POLR1G, ISM2, ACOT7, TAGLN, TTC9B, COL4A6, GOPC, LIMS2, PTPRB, BEST3, ZSWIM4, DLX3, MFSD11, RCOR2, MIMS2, RAPGEF1, MICALL2, PPP1R14C, DENND1A, ANTXR1, S1PR1, GIT1, GNAZ, FN1, MT1E, RALGAPA2, SLC22A1, CDC34, KLF16, RSL24D1, ANXA8, CRACD, LHX6, FGD4, PITPNM3, P2RX1, GFPT2, GPR176, FOXN3, CSRP3, STC2, PABPC4L, FTSJ1, DES, GNG11, IGF1R, TMEM243, DLL3, NTN1, RGS19, C19orf33, DOCK2, CYTH1, ZNRF1, RNFT1, GPAM, OPN1SW, SPSB1, MAFB, RTL9, SERHL2, TRIO, ACP5, HDAC5, MAP6D1, PRR5L, L3MBTL3, HAS2, SYT17, LHX2, HSPB7, BBC3, CFAP45, KCNQ4, CATSPER1, NAMPT, PFN4, BCL6B, SEMA4B, MICAL2, MFNG, VPS8, TRPM3, ATXN7L2, LRRC49, TRAF5, CLYBL, PAGE1, MEX3D, BBS12, SMAD7, RSPRY1, FANCF, NUAK1, TBC1D2B, DPY19L1, FOSL1, RASGRP3, PFKFB4, MSRB2, CNPPD1, GLIPR1L2, PTK7, TEX29, CDYL, GSDMB, NRP2, ALDH1B1, EEPD1, HCFC1R1, NAT14, RASGEF1C, CYP24A1, POLRMT, FZD2, SELENON, CCDC88C, SSC5D, UHRF2, FBXO32, SFXN3, BMPR2, RNF223, PCNX1, NTF4, EPHB2, PHETA1, ATXN1, FOXA1, CGB5, PRELID2, ATP9A, TCEAL3, MLXIP, MXRA8, CLMB, IER2, NR1D1, RIC1, FOXS1, ZNF775, NYAP1, KCNN4, H3-3B, PAM, GIPR, MTURN, BRD3OS, ADAM12, FBLIM1, MORN2, FHOD3, CRLF1, PHLDB2, DSC3, SOBP, ATP2A3, SEMA7A, PLBD1, ONECUT3, STK32A, MYOZ1, HRH1, UBE2F, CAB39, MAP1LC3B2, TMCC2, SELENOM, GPR87, PRKAB2, TRIM54, CCDC28B, ITGA6, IL18BP, TTC21A, CD82, S100A3, EXOSC9, FZD4, SGPL1, RGL3, FAM117B, MAP3K10, ALOX5, CACHD1, PDGFB, ZNF300, GPR3, PBX3, HECA, GREM1, STEAP3, COL6A3, KRT80, CDC42EP1, UNG, LYPD1, LIMS1, PRDM12, KCNA7, ZNF521, NEGR1, HSD17B11, CNTN1, LTBP4, PIGC, ADRA2C, GJA3, SMURF2, NHS, LRP3, CYFIP2, DSG2, HEBP2, KALRN, DCN, KLHL24, TLN2, ITGB1, DIRAS1, SYNPO2, HOXB8, FRMD6, MEX3A, TRIM65, ANKRD24, SACS, HEPHL1, TGFBI, S100A16, HS2ST1, SLC39A13, ATOSB, PTPRR, DNAL4, RASGRF1, EDIL3, CMTM4, SP100, NR2F2, ARHGEF3, ANO6, CLCF1, LBH, ADGRG1, SPINT2, SPATS2L, LGMN, CD163L1, SLC38A5, FBXL7, CAMKK2, NUDT4, DUS4L, ATP11C, USPL1, KDSR, GJB3, CTIF, ARHGEF40, S1PR2, TMSB10, SCAMP1, IGF2BP2, TIGD1, PLEK2, PEA15, CCDC71L, LGR5, NOAZFP, SIMC1, CSDC2, CENPP, PCGF1, EEF1AKMT1, LOXL1, FZD10, WNT3, MFAP2, ZSCAN2, LTO1, NHERF2, EML3, WDR35, EML6, RHOBTB2, HYCC1, DNAJC28, CHIC2, DUSP2, MAP4K4, TNNT1, PBXIP1, FURIN, RCL1, KRABD3, SLC6A3, CPNE2, SMARCAL1, RXRB, DRAM1, JUN, ORAI2, B4GALT4, RGMB, RNF122, PHC1, ZCCHC14, OAF, LAMC2, SALL4, PHKA1, MYH13, H2AC11, NBPF14, ANKRD44, PMEPA1, SLC1A5, CDKN1C, TTLL12, ULBP2, EVL, RNF8, FCHSD2, MDFIC, TMEM156, ENTREP1, ANKRD13B, ZNF281, ITGB5, RRP1, NBL1, KCTD17, GSN, TGFB2, RNF212, DCLK1, CERK, UAP1, NGEF, DLX1, RBP4, SDHAF3, DENND2B, SRRM3, SH3PXD2B, FERMT2, PTP4A3, PGAP6, DRAM2, NPR2, PLB1, RUSC2, SINHCAF, EXOC3L1, STRA6, SRC, SPDL1, INPP5A, WDR54, VMP1, FUT8, NEDD9, IGFBP7, INSYN2B, SLC38A7, NKAIN4, PPM1F, SUGCT, STRIP2, CDK14, EBI3, OCIAD2, NKX3-1, RIN1, ST6GAL1, SEMA5A, BACH1, PDCD1LG2, LDLRAD4, TACR1, ZBTB47, SCN9A, TAF4B, LOX, BPGM, TCP11L2, TSHZ1, LRCH1, TCEAL1, PRELID3A, OSMR, NXPH4, MYH15, CHRNA5, GPR17, LAPTM5, BIN1, MYEOV, CSGALNACT2, FAM171A2, CDH2, DKK1, HES2, MPP1, ITGAV, RABL2B, ITGA11, CMTM6, BGN, CT83, PYCR3, CNTRL, FBXL2, TLR6, COL4A1, DHRS3, ANXA8L1, RGS10, PIK3CD, MRAP2, ITGA5, ADGRD2, MANBA, SLC35C1, TBC1D16, ARSK, IL13RA1, NICOL1, SIRPA, ETS2, CD59, BMERB1, DLX2, KIRREL1, KLHL26, MESP1, DPT, HHAT, SLC29A3, TYRO3, DHRS2, FANK1, GPSM1, KBTBD11, PTPRM, FOXO3, FRY, SDC4, NPL, FKBP1C, ADA, H2BC21, IL17RE, GSTO1, IFT46, PINX1, MEX3C, DDHD1, DMBT1, SH2D2A, ELFN2, ANTXR2, RAPGEF3, GPR183, HTRA2, SLC35D4, RAB9B, TLE1, ZDHHC2, GRB10, TSPAN3, SNRPE, IFFO1, PTGER4, HSPA6, CERCAM, RHBDF1, SMURF1, FBLN5, RFX6, SPCS3, EN1, MYH9, EIF4EBP1, RASSF5, OSBP2, GADD45B, DNAJC1, COL4A2, ARID3A, LRIG1, PACC1, PORCN, GLS, TARS3, WHRN, IL1RN, TUFT1, STPG1, PTPRE, THAP10, IQCJ-SCHIP1, PMAIP1, BCAS4, FRMD3, TMCC1, BACE1, APPL2, PROCR, ITGB6, BDNF, GLIS2, IGFN1, SPRYD3, ABCC3, KCNJ10, MED12L, ZNF532, EPHA7, AFG2A, NCF2, TIMP3, PPP1R13L, SYNE1, FRMPD4, SERPINE2, IL31RA, TPST2, TRIP10, GOLGA7B, ANGPTL2, ANKAR, PADI1, PGAP4, MYO10, ITPRID2, ZNF514, TNFRSF19, TUBA4A, CAPRIN2, STXBP5, GAD1, BMPR1B, AQP1, ETS1, PTMS, TGIF2, SERPINA1, VIM, DRC12, BMAL2, CIMAP1D, EGFR, CCNE1, ADGRA3, RAB31, SLC7A8, SACK1A, ALKBH2, GPR68, PACS1, BID, P3H3, LDLRAD3, OLFML2B, KCNMB4, ULK1, UMODL1, SLC68A1, MRM1, TOX, ANKRD13A, TTLL9, ARFGAP3, PAWR, CCDC50, SSBP2, PSG2, SLC4A7, LRRC8C, RAP2A, ARL4C, KRT86, CCDC197, ARRDC3, SERINC2, ARC, TCF4, KLHL7, CXCL8, TPM4, TFAP4, LTBP2, TNFAIP8, RCAN1, JAG1, S100A11, VCAN, DCBLD1, KICS2, PIK3IP1, PANX1, PHC2, FAM78A, KLF7, KRT7, B3GNT6, GCSAM, MAP1A, VKORC1L1, H3C2, RARA, ABR, HABP4, CXCR4, ECE1, HOOK2, IL2RB, BAZ1A, DUSP23, TSPAN14, DOCK4, SMTN, FKBP1A, ARMC10, F2, DZIP1, CNNM4, RAET1E, CALD1, IKZF5, PODNL1, ATP8A2, GCNT1, ITGB3, XYLT2, H3C4, ATP8B2, SLFNL1, ATP6V1E2, DGKI, ASL, MEIS1, RCAN3, MAPK8, POPDC3, COQ8A, ELFN1, BATF3, PRRG4, FAM167B, PAQR8, NAV3, GRIP2, SMAD6, BEND6, MYO1G, SLC4A3, IMPDH1, TMEM200B, JUNB, SCHIP1, ADGRB1, SLC30A4, IL21R, TBX4, FERMT1, COL4A4, EFHC1, S100A10, SLCO2A1, PIWIL2, RNF149, MYOM3, CORO6, BCAS3, MFAP3L, BHLHE40, PCOLCE, PJA1, SUPT3H, TSPAN15, PRTG, PLEKHN1, HEG1, KDM1A, WDR72, EGR1, GRIK2, F3, ANKRD18A, TRIM46, RTL1, CDC42EP3, ZCCHC7, CGB7, BMI1, PDGFRB, GINS3, C1orf74, SLC22A23, ACY1, MCL1, KCNC4, ADAMTS5, HINFP, NRIP3, ISL2, RSPH3, COMMD7, DTWD1, DLX4, TCAP, RAB27A, GLI2, MEF2D, ADRA1B, FAP, CYSRT1, DUSP26, SULF2, NT5E, HHIPL1, DNAJB2, KLHL42, PSORS1C1, KCNS3, BTG1, ATOX1, UHRF1, FHL2, POMT2, KLF11, C3orf52, ZBED2, FSD1, PINK1, ZDHHC8, FNDC3B, SFR1, RTN4R, ADGRE2, SHANK3, JHY, WIPF1, HIF1A, SAMD4B, SCN1B, SPEG, MARCKSL1, EFNA2, TNFRSF12A, PPP1R14B, RGS16, TPST1, TBKBP1, IL4I1, ZNF365, DGKA, INPP4B, NCS1, PRPF40B, FNIP2, ADGRG5, TBC1D19, PITPNC1, NLRC5, RTN4, TRPV2, FXYD5, SOX7, CLCN4, TBC1D4, FGF22, TGFB1I1, ADAMTS6, DHX32, CRYAB, CHRNA7, ID1, ATP11A, AHNAK2, RASGRP1, FRYL, SH3RF3, S100A2, PTHLH, LDB3, HOXB9, ATP23, DAPK2, VGF, H2AC6, BMP1, MAGI1, DLG2, INKA1, NFKBIZ, ORMDL3, DYRK2, LRRC8D, ARRB1, JMJD1C, CNTNAP3B, IRS1, DSC2, PTPRK, FBXO45, HSD11B2, RRAS, CDKN2B, DOCK6, FOXP4, ISYNA1, TMEM88, FMNL2, SYT1, WNT9A, CCND1, EEIG1, SEMA3C, ID3, PTN, NARF, ANGPTL4, COX6B2, CSKMT, C14orf132, HAPLN3, PCED1B, PSD3, B3GNT4, ABLIM3, REEP1, ARHGAP22, LPCAT2, MYC, C1QL4, LAMA4, SACK1G, ELOVL6, ACP6, SBSN, PLAT, GCK, GPRIN1, CD109, VASH1, GABBR2, STAC, ZNF185, PRIM1, GNG2, RNF224, CD53, PCNX2, ZNF428, PCDH1, CLDN4, IFFO2, RAI14, ZNF311, IL6, SPHK1, ITPKB, TNS4, TRPS1, MTMR11, TUSC1, TMEM65, CTBS, CADM1, IL11, ADGRA2, TMCO6, PPFIA4, FOXP1, MYOCD, KATNB1, SLC26A2, CDK17, HOXC13, ADPRM, RFLNB, SLC25A26, ZNF438, FGD1, FZD8, ADGB, KIAA0040, IL7R, RAB3B, ATP1A3, OSGIN2, MANBAL, HIVEP2, IGFBP1, PIGW, NLGN2, KCNJ12, MSRA, CYP4F2, LAMB3, NEK10, BMF, ZNF239, CCDC80, PADI3, VSTM1, TUBB2A, TMEM50B, TMEM231, GATA6, COL4A3, PRKCA, HTRA3, ARL15, CMTM1, ZNF670, BEAN1, INHBA, GRID1, TMEM255B, MMP17, LRRC3, H2BC9, MCUB, FBF1, MAML2, HILPDA, ITPR3, TNFSF9, FSTL1, COL7A1, RHOBTB1, TNFRSF10D, ITGA7, PTTG1IP, LEFTY2, LRMDA, MBOAT2, FMNL3, LRGUK, SMYD3, CFAP58, PALM, TUBB3, CTPS1, TMEM150A, GALNT9, NT5DC2, MSTN, KLF2, PLXDC2, GLIS1, NUDT4B, BEGAIN, CLDN14, PDE2A, UBTD1, EML1, UBASH3B, C9orf40, PVR, TMC7, PICALM, HES7, SIM2, ZIC2, KLF4, PTPRF, TMOD1, SLC6A15, PLEKHA5, TRIM6, CREB3L4, MT1X, NAV1, IGFBP4, PAEP, ITGA2, SERPINE1, LHX1, SYTL5, CDC42SE1, SHISAL1, TRNP1, LHFPL2, ITK, MCOLN3, IFI16, DTNB, SNX24, CTSV, CSF1R, SMCO4, DUSP22, VGLL3, SLC38A4, NAAA, POLR3G, POLR3GL, AK4, CDKN2A, AMTN, ARHGAP31, OR51B2, CRTC1, CAPG, LIMK2, ARSA, DERL3, TSPAN18, TRIB1, NIPAL1, SLC2A5, STOML1, CENPH, IDS, CAMK2N1, CACNA1H, ODAD2, GRK5, CD151, C8orf33, EDA, DNAJB5, DUSP7, FZD9, PSG6, TRPC1, CCDC136, ZNF697, CTSK, AADAT, ATP13A2, ZEB1, KLC3, CYLD, MARVELD1, ANKS6, OSBPL6, GARNL3, PEDS1, MYB, GZMM, RGS12, A4GALT, HEY1, PCYT1B, PNMA1, CREG2, CHST6, BTBD19, PLPP3, OSTF1, RBPJ, C1orf21, GKN1, CALCOCO2, NFATC1, COMMD3, GEM, RASA4, HSF2BP, MATN2, H2BC5, RGS20, SIGIRR, MAP3K20, LUZP1, PNP, SLC25A45, PEAR1, HERC3, SEMA4F, TYMP, LURAP1L, SYTL1, TMEM50A, HOMER3, PLCB2, ACOT1, FCHO1, AXL, JPH3, ADGRF4, NTAN1, APLN, RIMBP3B, MRAS, LMO1, STK38L, ACOXL, N4BP3, IGSF3, PLXND1, STARD9, SLC16A2, MT2A, FGFRL1, EMILIN1, UNC5CL, TWIST2, MLLT11, ZFP36L1, MRC2, ARFGAP1, SLC45A3, ANKRD42, HMGN5, GALNT15, INAVA, RIMBP3, QSOX1, NKD1, IER3, PI16, PDLIM7, FGFR1, NBPF20, TMEM185A, CDHR4, COL15A1, CDC14A, KIF26A, PLCXD1, IFI44L, FGF2, CCN2, TRMT9B, PCDH9, CFAP251, ABCG1, MPP4, RGS9, TFCP2L1, OTUD1, FOXD2, RHBDF2, ADTRP, EFCAB11, TRDMT1, SMS, RUNX1, BNC2, SPINK1, ARHGEF18, VWA3B, PID1, LRP4, ANPEP, REM2, QNG1, COL6A2, NRIP1, TCF7, UCN2, MAPRE3, GOLGA6L4, HUNK, NME7, PSTPIP2, MAOA, SP4, FBXL13, EEF1AKMT3, GPC2, IL4R, TGM2, SOCS6, NEIL2, ETV5, TMEM117, NECTIN4, TP53I3, SYNE3, ZNF214, PLXNA2, DIO2, AOX1, HMGCL, ZNF774, DLGAP4, ITGA3, EFR3B, KLF6, EPB41L3, RAB23, RIPK4, DMPK, ABHD17C, GPR156, CD37, TMEM268, SMIM30, C22orf23, MXRA7, DSP, TMEM42, UTP25, NKX3-2, CTU2, GPAT4, MAGEA11, TUB, ETV4, VPS37B, NCK2, SLC9B2, SLC9A5, PEAK1, AGPAT2, C12orf75, NATD1, CLDN9, SYNPO2L, ALOX5AP, PROS1, METTL27, IVNS1ABP, SDC3, RALB, CHST11, HCN2, PHYHIP, PAK1, TBX2, FAT4, TRAF3, TMEM59L, ARHGEF9, AKT3, ZNF474, CIB2, ROS1, STARD3, GNG4, IFNE, UBE2D1, DCBLD2, PLGRKT, RNF44, KLC4, ABCA1, IGFL3, CRIPT, CHD5, LLPH, TEX9, PPP1R18, GNAO1, THBD, MSN, DGAT2, IL17RD, CLBA1, ZPLD1, USP53, CIMAP1B, RNF121, RHOC, SH3BGRL3, MDK, SQOR, GAS6, P4HA3, CCDC91, PARD3, BCAR3, ARRDC2, CCDC61, CCDC177, CHST3, F11R, ITGB4, MMP2, UBALD2, S100A14, CLPTM1L, ALKBH8, SPRED2, MRTFA, TES, SPON2, UBALD1, LONRF3, CYP27C1, HMGA2, DEGS1, FIBCD1, HOXC11, FRMD5, CCDC74B, SAT1, FGF13, YEATS4, FAM241A, MED15, LIN9, ANK2, IFI44, DNM3, OSBPL7, FRMD8, TGM4
